Paper: PMC7486217
Source: Rummagene, which extracts columns of genes from supplementary tables. Genes are given as human symbols even where the study used another organism, and not in the table's order.

Column: mmc2.xlsx-Table_S1-Differentially_expressed_genes_upon_GATA6-AS1-KD
Caption: H9 cells (GSE44875) (Jiang et al., 2015), we screened a number of endoderm-specific lncRNAs (**Table S1**)  Table S1. The List of Differentially Expressed lncRNAs between ESCs and DE (Related to Figure 1A) and the List of Differentially Expressed Genes due to GATA6-KO or GATA6-AS1 Knockdown in Endoderm Cells, Related to Figure 3E
Genes (1528): ARC PARD3B JAM2 FBXO34 RBBP8NL ADGRA2 GCNT4 BICDL2 TMEM154 PPM1L STAP2 TNFSF14 TMEM144 APCDD1L S100Z APOC1 UBAP2 PTGR1 TTC39A FLT1 CACNG7 NAALAD2 UNC50 KCNN2 KHDC1 SLFN12 TRIM14 HEY1 PLPP4 VSIG1 RGS6 BACH2 EDNRB LIPH PDZD2 DIO3 S100A16 SYT17 MTUS2 TLCD3B STEAP1B MYLK3 PLBD1 KLK13 VCAN MATCAP2 VASH2 AKR1C3 DCHS1 NETO1 TEX13B PCDHAC2 UPK1B H1-0 TMEM63C GLIPR1L1 ITGB4 PGPEP1 PHLDA3 DDIT4 TMOD1 NECAB2 IFI16 AKNA MAGEH1 PAMR1 BEX2 SLCO5A1 RASGRP2 OLFML3 RASSF6 SPRY1 PURG RWDD2A CEP19 ZBTB7C CAMK2N2 STK31 SEMA6A RASAL1 SLC37A1 VWA1 THBS2 CLDN18 TBX15 KCNJ5 CHD5 CACNA1A NGFR PARP9 DDAH1 TRPV3 ABCG2 MFAP4 NSG1 ZEB2 SLC30A4 TNFRSF8 NOXA1 ANXA1 CASTOR2 DHFR2 PCNX2 PPIP5K1 GNG4 ATRNL1 IRX5 MAML2 PIK3R5 PCYT1B GRK5 ACTA1 HCN2 CD9 INPP4A GAS1 USH1C NMRK2 SLC35A3 PDE6B SNCB ID2 APLNR IQCN NAAA PLP2 JPH4 TRPM2 SP6 RNF152 LRRN4 TRMT44 FGF16 SCAMP5 TAP2 NUTM2D TRPM6 LAMP3 ADSS2 PLXNC1 TMEM132B SCGB3A2 ANKRD24 CABS1 STAG3 SAMHD1 PLCD1 SEMA5B HTR1E CAVIN1 MAFA TGFB2 HDC SLC7A14 PLA2G3 FGFBP3 NEFL SHC3 IGSF9 SOCS1 BAHD1 SERHL2 COL5A2 VAMP5 KLRG2 PAWR PAPSS2 TRPC4 PLXNA2 TINAGL1 STC2 BHLHE41 PRPS2 PADI2 POLR1B WNT4 TENT5B TES ARSI TBC1D12 MLYCD TNIK PPARGC1B TBC1D26 VWDE TAP1 DACT2 PALM3 SHFL MOBP CXCL3 THBS4 GRIA4 SLITRK2 KLF8 SKOR2 ATCAY CCDC60 PRR36 DSCAML1 CTSZ ADAMTS18 CCDC92 ALG1L2 GALR2 SHISAL2A HMGB3 CLDN4 TMEM132D CNNM4 PDZK1 RIPK2 MAN2A1 GAP43 CATSPERG HES3 NMNAT2 SSUH2 TNMD SLC34A2 CNGA3 LRRC34 SLC1A2 SCN9A CCND1 NIN QRICH2 LAPTM5 NPPB DGAT2 TBC1D10C ANGPTL2 CLDN19 RHBDL3 CACNG4 FOXF2 CAMK2D KLF6 GPR78 VIL1 RBFOX3 NR1D1 CUBN HS6ST3 FOXA1 CD48 ARHGAP40 ACTC1 ZSCAN31 VCX3A SCG5 DSCAM CLVS2 EYA2 GAB3 LOX PLA2R1 KCNJ3 CELF4 PARP3 CMYA5 GNA14 ZNF770 BCL7C B4GALT4 TRPV6 KIRREL3 NKX6-2 SLC36A2 FAM114A1 GPM6B NTM KBTBD8 PLEKHB1 CNNM1 LY6E NTS SUSD3 ERVW-1 PHETA2 ITGA4 GATA4 WFIKKN1 SOX5 IL18R1 AHRR COL21A1 AP1S3 KCNB2 PLAAT3 PCDH11X DCX ZNF589 PROCR MATN3 EDA MYCT1 PRIM2 LSAMP NPR3 STOX2 ZNF853 CCDC191 SLC4A10 CARD6 SYPL2 ZFPM2 ITPR2 DUSP4 SLC5A9 SLC1A3 ACAD8 RAPGEF3 COL9A2 MAGEB17 CKMT1A DOCK5 ATP1B2 CR2 ZDHHC22 TMEM229B CHRNA5 CHST7 CDH11 CCDC102B GPR39 ANK1 FKBP9 SOX9 JAKMIP1 JCAD PTPRZ1 CNTN1 RSPH14 ZNF219 NRARP LRP11 KCNMA1 KDR DNAI3 B3GNT5 TCP11L2 HS3ST5 C22orf42 FZD5 COL23A1 NPTXR CDKN2C COL7A1 SLC43A2 PLAAT5 GFOD1 LTBP2 RBM20 MT1X CPB1 XKR7 DACH1 MGMT RSPO4 MOCOS FEZF1 COL4A1 ZNF483 LRIG3 PLK2 SPTB PRDM5 ARL4D PSMB8 FGF11 RAB17 CFAP46 SYT10 SLC49A3 TDRD7 GIPC2 IRX3 CLSTN2 NUDT19 IGLON5 CAMK4 CHRM4 TGFBR2 DHRS2 SYTL2 CAPN12 HNMT UNC79 LGR5 VWA3B OVOL2 PLCE1 TBX22 SOX14 FAM184A GPR137B VGF RHOU IL15RA IQSEC2 GRHL3 ZSCAN10 ANKMY2 ADAMTS16 PLPPR4 CTBS MYOF BBC3 KLF11 FAM20A LYPD3 WDR3 SMOC2 FOXL2NB ALOX5 ZFP2 KRTAP5-11 EFNB2 COL17A1 SAXO2 ABTB3 IL23A CACNA2D1 NRP1 ADAMTS15 LGI4 MLLT3 TMEM255A KCNJ4 SORCS2 VAT1L PGBD5 CACNB3 KIT SYT7 MRPL9 SHISA2 SUSD2 IAH1 CD44 ZNF396 HS6ST1 SLC16A8 PRDM1 SNTB1 CA13 SRRM3 PIK3R6 SGK1 FSHR BST2 GLT1D1 DES ELAVL4 PSKH2 GIPR ALAD PTPRB PTH1R CAMKV TCIM RRAGB CNTN3 SELENBP1 FZD7 MYO3A MACC1 HID1 CAPN6 RPF2 KDELR3 RIMKLA ALDH1L2 NLRP7 ZBED8 TSHZ3 SPOCK2 IGFBP7 BCL3 IGSF11 CDH10 CNMD MDGA2 NELL1 SCNN1B FOXO1 PRSS2 WSCD1 MCUB PROM2 CPT1A BNIPL RGS11 MYL4 ACHE FIBCD1 COL2A1 SLC25A21 GLRX2 PRSS50 ANKRD18B MCEE GFRA1 VGLL3 DRAXIN ALPK2 MT2A ADRA2A MMP11 GLRX CFAP43 EXOSC5 NPFFR2 ZFP36L2 SOX17 ST6GALNAC2 AGPS TMPRSS2 NKG7 VCX3B PTCHD4 MGAT5B LINGO1 ACKR3 LRATD1 ANXA4 PTGDS KCTD12 MEIS1 TFCP2L1 NRGN ST8SIA1 ACTG2 RTN4RL1 SERTAD4 PLEKHA2 ZAP70 ABHD12B COL9A3 COBL INPP5D VSNL1 CLU PLPP3 FGF4 NBPF20 LRRC2 TCERG1L INKA2 PDGFA KLHL6 PPP2R2C VILL ARHGEF6 TRAF1 CPE GLB1L3 ALPG C4orf50 KEL TERF1 ELOVL7 MGST2 IGFBP5 EFNA4 SOWAHB SCNN1A FADS6 LRAT ENHO RXRG OVCH2 DLC1 BLCAP C8orf48 MID1 PILRA SHISAL2B LMO2 AMHR2 EIF4E3 LYPD6B CAVIN3 FOXD3 JUNB RTP1 DTX3L EPB41L4B ACSM3 ATP12A APOA2 ADCY7 ME3 SMPDL3B SCFD2 GRHL2 DNAH10 EFHD2 FRS3 MYL7 BMPR1A MPP1 TNFRSF11A SLC16A5 TENM4 TRMT9B CDH1 CADPS2 GRM4 GLB1L2 GUCY1A1 UBE2L6 IL15 HPGD FAM135B TMCC2 MAP1A TMEM59L CMKLR1 SHC2 CNTNAP5 MASP1 GDF3 VSTM5 BTN3A2 KLHL14 MAN1A1 CHRDL1 MAGEC3 RBMS3 TRPM3 CACNG5 SLC4A4 KLHL29 STPG3 OLR1 LIMA1 NPAS3 HOXD13 TSPYL5 RASSF2 TLL2 FLNB ATPAF2 NOP16 LRP4 RASL12 RHPN2 FAAH2 HHEX ATP1A3 TMEM185A SH3RF1 RRM2B HDAC9 LAMC2 SERPINB1 BEND6 CSMD2 TMEM150C C1orf116 ENTPD4 MANEAL DNAH2 NHS PPFIA3 HYCC1 ARHGAP28 C1orf226 GABBR2 KCNH5 MAMDC2 INA CBR3 UNC80 C5 BTG2 GLTP EPHB1 TNFRSF11B AMN DIPK2A OSGIN1 PAPPA2 ZDHHC14 CPLX1 LPAR3 SULF2 ADCY2 ALDH1A3 ZDHHC23 ACTN3 FOSL2 RRS1 CIMAP3 DPPA2 TP53I11 CHMP4C ARID5A COL12A1 GAL C1QL4 ADCK2 NTN4 DSC3 ITGA2 MPP7 EMID1 HTRA1 ITGA3 NRROS QNG1 NXPH4 OTOG FRZB GPRIN3 C1QTNF6 MOB3B ANGPT2 CCL2 PKP2 RFLNB PCDH7 SLC16A10 TENM2 DPYSL5 HCLS1 AGL DNAH1 CKMT1B TRIM69 LHX6 ARMH4 MYBPC1 H4C8 PRIMA1 AR CTSF ARHGDIG PLCB2 KRT19 FERMT1 ISM2 ARHGEF19 DNAH5 SCD5 SPSB4 CDCP1 KITLG KCNMB2 PLP1 HOXC6 SNCAIP NANOGP8 CXCL16 CD74 SAT1 MBNL1 TSPOAP1 CHML WDR86 LRP1B CLDN3 UNC5D CELF2 PMEL SRR UAP1L1 SEPHS1 SIK1 CCDC141 MARS2 BMPER MCF2L2 RILP PDPN APOLD1 NR0B1 JARID2 THY1 RBM24 GPRIN2 SLC22A23 MCHR1 GRAMD1C FREM2 AK9 AGO1 RASD2 ADD2 ACOX3 GREM2 DTX2 SYT1 MANEA SYT14 DUSP23 NOS1AP UMODL1 SYT16 DPPA4 CLDN5 BATF3 CIMIP5 DNAH6 UGP2 ASB5 SLC26A1 SLC6A17 SLC68A1 SLC16A12 APOBEC3G POLR3G STAC2 TFPI RHOBTB3 DOK5 ADGRF3 CAV1 CXXC5 OLFML1 SGSM1 KCNK12 TIPARP TMCO4 TMPRSS4 TRIM62 DENND2A TNFRSF10A RIPPLY3 ACSM4 KCNF1 TTC38 AASS TFAP2C TBXT TTC39C GLDC RYR1 ZFP42 SSTR2 FMN2 CP SYT6 DRD1 KCTD19 MEGF6 ZFHX2 CLDN1 TMEM52B EPSTI1 ZNF525 IQGAP2 SLC6A15 HHAT WDR44 LEFTY2 MNX1 ADAMTS8 TMEM178B RASGRF2 PTPRN2 ARFGEF3 STMN2 SEMA6D CORO6 ITIH5 RIBC2 SLC6A20 CD70 NRK LHX5 NPW NKX3-2 POU3F1 TRIM22 UGT3A2 CST1 C4orf51 B3GALT5 BSPRY GAS6 PDGFB PAX5 NEK11 LRRC4 HHLA1 TIMP4 HRH3 PPP3CA TMEM200A SOD3 IL6R ACOXL ATP8A1 ARHGEF4 SLC24A2 KIF5A IQCF3 ARSG GULP1 PLPPR1 ZNF488 ARHGAP42 GPR160 USP2 MERTK ACE TTYH1 NCAM1 HES4 FGF2 NLRP2 ARFGEF1 EMILIN2 BCAM CASP3 FAM124A SNTG1 LCP1 ICAM5 ANPEP TNNC1 GLIPR2 CD37 MMP9 NTF4 CFLAR HPRT1 SORCS1 JAG1 SORL1 FFAR4 CXCL14 POMC GNG12 ERMN ASS1 ENPEP TMT1A CNR1 SAMD4A LINGO3 PHLDA1 TRPA1 CLDN11 NOD1 RTN4RL2 PLEKHG4 SCG3 SLC16A6 FAM110C SKIDA1 CCDC170 C1orf167 MELTF TRIM25 PRAME ANKS1B OLFML2B BTNL9 CACNB4 FER1L5 SLC17A7 GRIN1 C5orf63 GATA2 SULF1 SEMA3E PPFIBP2 CYFIP2 FAM162A GDF15 PAX7 RBPMS RORA NEXMIF TSPAN11 CNTN4 FBLN7 ANKDD1A CFAP221 HEY2 C4B AGFG2 STAT4 CCDC177 FGF19 PPP1R1A GLI1 LMNTD1 PTCHD1 FGF1 FAM89A ASPHD1 ARSJ GRIN2D MYB PKHD1L1 GRM1 SLC7A8 PARVB MPZ RARB CCKBR A4GALT HCN4 APOL2 ZCCHC18 AKAP19 CITED2 C1orf94 NELL2 TICAM1 MMRN2 HK1 SPP1 TRABD2A ALDH3B2 DDX60 FRMD5 MTUS1 APLP1 RGS7 MUC13 SMIM3 PLEKHF1 FAM131B NKAIN4 PDIA2 SCN4B C6orf141 CYP26A1 AGPAT3 GPSM1 ITLN2 CASQ1 LMO3 PDZRN4 IL6ST NRP2 NPR1 ARHGEF17 LRFN5 POU5F1B LRRC3 RASGRP1 DNAJC15 PAQR5 OXTR HIVEP2 PNP EFNA1 DHX37 RASSF10 PABIR3 DISP3 SLC35A1 TMEM266 MSN B3GALNT1 LARGE2 SETD7 MYH2 FKBP14 COTL1 EPOP CATSPER2 MBNL3 DCAF12L1 ZNF112 NPIPA8 COMT LCK TEX15 CD58 CDH20 SFRP1 APELA APLN NRG4 LGALS1 GATA6 RBM47 SYT4 HRH2 MDN1 NKX1-2 SEL1L3 ROR2 SH2B3 ASNS RIGI SFRP2 ZCCHC12 SEC14L5 LCP2 UGT8 VWF TJP3 EBF2 ALPK3 PCDHGC3 SOX3 CPN2 CHN2 MARVELD3 VEPH1 S100A14 FAT4 HTR3A TMEM151B TNR GNG2 FAM13C S1PR3 TBC1D8 ANGPT1 IGF2 HK2 ACSF2 CPNE7 GPR135 DNM3 ATP2A3 DRC11 REEP1 PPP2R2B BMP2 ANKRD13B CYP2D6 ZEB1 FMN1 S100A10 TSHR ACSL6 ERBB4 ACSBG1 ELOVL2 TBX5 ENG IQCJ-SCHIP1 PLXDC2 BNC2 BBS9 AADACL3 ADGRA1 TACR1 CHST2 NAV1 SPDEF GPR50 SACK1F FST PDLIM3 SLC13A5 UBXN10 SP110 GBX2 LRATD2 DNAH11 APBA1 PIEZO2 PKNOX2 HOMER2 AURKC DRAM1 SCN3A B3GALT1 GRB14 BCL11A P2RY1 PDZRN3 CPT1B VWC2 RND3 EBF4 RASGEF1B MT1E DUOX1 HMCN2 CNGA4 GATA3 EFEMP1 APOL3 NPY5R CREB5 SLC25A48 MFSD6 RORB LINGO2 ZNF563 RNF224 ITGA6 MSRB2 NKAIN1 THBD TRIM17 KATNAL2 PPM1E EDIL3 NEB DYNC1I1 RGS4 FAM20C LRP2 CLIC6 MCCC1 C10orf90 SPON1 PRSS1 ALDH1A1 GPD1L FOXB1 GSTA1 SYNPO2 GAB2 ARSL HES2 CLCF1 DDB2 TP53TG5 KIRREL2 DCLK3 PORCN LRP8 PSD3 PHC1 SHISA3 FRMPD3 DYSF NEURL1B EHHADH TRIM9 MRPL22 SLC9A5 SFN CHST9 GDNF TMPRSS13 MYRIP RRAGD HAND1 EDNRA IFIH1 SH3BP5 UBASH3B KIF13B TUBA4A RPRM CYP27A1 PROM1 ECEL1 ABCC4 DLK1 HAP1 TMOD2 PYGL DACT1 PYCARD CTH ABCC9 WNT11 CDH6 RUNX3 IGDCC3 VIT VWA5A CD300E HNF1B DNMT3B RASGRP4 OSBPL10 RFPL2 SLC25A12 NTNG1 GALNT3 B3GNT7 SLC35F3 PROKR2 MATN2 GRID2 SH3RF3 ZDHHC1 TAFA2 ST14 GJA4 DEPTOR CFAP410 UNC13A POU5F1 SARM1 VIPR2 RELN TMEM158 THSD7A GADD45G CYRIA RAB37 SEMA4A SCNN1G NANOG FOXA2 LMCD1 GRK1 MAB21L3 TPD52 PRKG1 TJP2 LRRC27 CACNA1E CALD1 HTR1D ZMAT3 CSF3R AQP12A NMU PRSS12 HAS3 GABRQ NEFM MGAT4A FOS RUNDC3A PKP3 SNTG2 ANKRD1 PDK4 DGKI PHACTR2 KRT24 FOXI3 ISL1 C14orf39 CCND3 DMBX1 TNXB FRMPD4 STARD8 MAGI2 HECW1 HAPLN1 MGAT4C CCDC81 SNAI3 WDR31 PLCXD3 PDE10A HNF4A TRAF3IP2 CBLN1 TBC1D4 APOA1 CCDC80 MAGED4 TMBIM1 NLRP14 CPNE4 LYN PCDHAC1 SERTM1 RGS10 CHST4 PCSK2 TRIM38 SHISA7 PNMA2 ATP1A2 RGS2 GDPD1 MUC3A CHGB SLC25A53 AZIN1 CRMP1 RNF207 RPH3A PCSK1 ADAM29 MBLAC2 MAMLD1 ASIC2 NALF1 CDKN1A MAD2L2 UTS2R ZBTB7B BRDT ACP3 PIWIL2 RFESD TTC9 SEMA3B BEX1 PCLO EFNA2 DCLK1 UTF1 NLGN1 LIPT2 ELAVL3 HLA-DOA FSTL4 RAI2 RNASE1 FZD8 LIF MET EPN3 HSPB8 PALLD MMP24 SLC24A3 STC1 CA10 CXCR4 UNC5B FHIT KCNJ11 MAFB PTGS1 CDH2 NFE2L3 CXCL12 C3 CYP2B6 GPER1 F10 MRPL36 AMOT ZNF185 EFCAB8 AKR1E2 MFSD2A CYP2S1 LGALS3 KCNV1 MYCBPAP NLRP9 TRIML2 NFKBIA TUBB4A GYPB KCNH8 NCR1 WLS ABAT IGSF9B NAGS EDA2R PRKD1 ARTN CDS1 FOLR1 SCUBE3 HGD RASEF RAPGEF5 UNC5A ADCY8 SYK GABRE KIAA1755 RHOV MYH14 KLF5 COLEC12 ZSCAN2 FOXI1 SCARA3 GATM FOSL1 SLCO4C1 IDUA SOX2 LRRN1 RTL1 TSPO GPR151 AKAP6 PWWP3B FGF17 ZNF398 DUSP6 PALM LAMC1 COL4A6 USP44 KLF10 ZBTB3 SRY C1orf115 LRRC46 NOVA2 MYT1 LANCL3 THRB TTLL3 MOK DGKA PPP1R1B SLC30A1 PARM1 ADAM15 CORO1A ATF3 ZNF860 OPCML SORBS1 TRPC6 GPSM2 SLC2A1 FREM1 ESRRG ZFYVE28 MLPH LRRC75A IRS1 CLIP4 YPEL2 THSD7B KIAA1217 SERPINE1 GABRG3 OTX2 MOG NTRK3

Column: mmc4.xlsx-Table_S3-Unnamed_1
Caption: significantly enriched in regulation of gastrulation by gene set enrichment analysis (GSEA) (Figure 2C; **Table S3**)  Table S3. The Gene List of GSEA Profiles of “Regulation of Gastrulation” Set (Related to Figure 2C), the Full GO Terms of Downregulated Genes upon GATA6-AS1 Knockdown (Related to Figure 2D), and the List of GATA6 Target Genes, Related to Figure 3F
Genes (37): PHLDB2 FGFR1 TENM4 CLASP1 SCX CLASP2 MESP1 IL10 NODAL MYADM SOX17 DAG1 APOA1 MBP FOXA2 DKK1 FZD7 POGLUT1 SFRP2 CRB2 MAP2K5 WNT3A ADIPOQ KLF4 LHX1 HNF4A BMPR1A TGIF2 PHLDB1 WNK1 OSR1 COL5A2 MAPK7 IL1RN HNF1B OTX2 COL5A1

Column: mmc4.xlsx-Table_S3-Unnamed_11
Genes (846): LAMA1 LBH FLRT2 ELMO1 ASB15 GATA4 FHDC1 PLPP4 HDAC9 RASGEF1B DLC1 SPOCK3 MTMR7 ZNF385B GRID2 MANEA ERRFI1 FAM222A SLC4A4 SYTL3 ALX1 GMPR GALNTL6 ITGA6 SCG2 MYO3A SMAP2 RIPK2 DDX60L SLC26A5 RASGRP1 FSTL5 SLC13A3 ZEB2 HAPLN1 DENND2C C5orf63 COL6A5 TENM2 MAFB ADAMTSL1 FRK HHIPL2 SLC14A2 PAG1 PTPRZ1 RAB11FIP4 SV2B CD44 CCBE1 CD4 RHOU SOX17 RPH3A SLC24A2 MAB21L2 SERINC3 FREM2 GYPB HMGA2 TXNDC16 ANKEF1 LRIT3 SATB2 RYR2 GMNC VEGFC SH3BP5 SERINC5 AKR1B1 LRP2 GLDN GLDC SPMIP5 KCNH7 OSBPL3 KCNK9 DOCK5 AFAP1L2 GPATCH11 SLC2A14 COX16 CPO TBC1D9 STAB2 NEBL DSCAM AKAP6 FRZB GRB10 SPHKAP SLC35F3 FGD4 ABCA4 FZD2 GALNT3 ADAMTS20 STARD9 EPHA3 STC1 ANKDD1B MYOCD CD200 TRPC7 TUSC1 CLEC14A COL8A1 HS6ST3 SAMD13 NTM NFIA NR4A2 UMODL1 MAP3K9 EFCAB5 ENPP2 FSHR WLS FGF10 ZNF385D MEIS2 ATP6V0A2 PRR16 SERHL2 MYCN ITIH5 P3H2 ATP12A PLA2G4A SEMA6A BMP7 ZNF630 DIRAS2 LRFN5 PLCL1 SLC9A7 GLIS3 ZC3H12C ARB2A PDGFD KBTBD8 GUCY1A2 SEMA3E CTNND2 PLK2 HMCN1 LRFN2 SYNE1 SLITRK3 LIMCH1 KCNV1 TENM4 ETS1 NR2F2 EDNRA LURAP1L HNF4A NKAIN3 FANCL MCC POU5F1B PLCH1 CNDP2 OLFM3 GJB5 CDH8 CCND2 SLITRK1 SOX9 KLHL29 PI15 SGIP1 ZSWIM5 DENND1C RUNX1 PPEF1 TEK KIAA0040 TNR PAX6 GAS7 PRIMA1 CELF4 TMEM163 BBOX1 OR51M1 KCNK10 OLFM4 GABRA2 CAMKK2 NFATC1 STK17B MYO3B GABRP AMOT EPHB3 SYNPR DCC ARHGAP42 ETNPPL SYTL5 ALDH1A2 PLEKHA7 ARID5B MT3 BMP5 GYPE SHROOM4 LMNTD1 ARPP21 MMP16 SPAG17 C4orf33 SGCD REPS2 TNFAIP8 SLC71A1 TLR5 SLC9A5 CDH20 SH3GL2 SLC47A1 OTOR ALDH4A1 ALPL RGS22 GABRG2 MGAT4C COL21A1 CSMD3 ZBED8 MPPED2 FOXQ1 FN1 GSAP PTCHD4 MID1IP1 EMCN GSC SCNN1A HACD2 LRP1B ADAM28 CCDC85A WWC1 RPRM ARHGAP8 MBNL2 UNC79 TLR4 TNMD LHFPL2 THRB TIAM1 SMARCA2 SLC2A3 DACH1 WSCD1 FIGN MYH15 DCX TNS3 GOLGA7B B3GNT2 PARM1 ST8SIA1 HELLS RGN TSHZ2 HNMT VAV3 SCARA5 PKHD1 CATSPER2 RXRG CCDC60 SLC8A1 ANGPT1 LONRF2 TOM1L1 ARHGEF10L TRIM14 ATP6V0D2 INPP4A NELL1 CYP27A1 PDLIM1 MDGA2 CBLN2 CCDC34 SLC6A4 FAM78B CDH10 ENOX1 GATA6 PODXL FUT9 ADGRL4 NCAM1 SERPINB9 ABCB5 LMO3 ASIC4 CLDN7 ARHGAP20 NTRK3 B3GAT2 SLC7A14 HAS2 THSD7A PAX7 GRHL2 IGFBP7 TLL1 TMEM150C RND3 CDK15 PITX2 LHFPL3 NPY5R ITGA1 PPARGC1A EGF HIVEP2 TRIB1 PEX5L CAV2 PPP1R9A SLITRK6 PAPPA2 KLF5 RD3 FOXP1 BRINP1 LIN28A SLC35F4 AMBRA1 APOB PCDH9 SORCS3 CRACR2A FEZ1 EFNA5 CCKBR ASXL3 PCSK2 CERKL KCNIP1 PPP2R5A FLT1 ALDH3A2 DUSP10 FAM221A CTSK MKRN1 MYH11 HNF1B PRMT2IP DUSP4 SPATA13 NEDD9 BDH1 RBFOX1 DET1 RASGRP3 SPOCK1 LIX1 PCDH11X SAMD9 PRELID2 FRY SLC1A2 TLE1 DPYSL3 CPXM2 ATP1B1 CXCR4 FGF13 NPNT FMN2 ALDH1A1 TTC29 CTSV PLD5 RASSF10 EPS8 BMPER HTR1E TFPI APLP2 PGA5 TESPA1 EPB41L4A WSCD2 GNA14 IGFL1 GRIN2B TUBA1C CDH7 TTLL11 FGF20 SLC16A10 ANKS1B CRTAM SLCO1C1 NKX2-5 OLFML3 SMAD6 EXPH5 SOCS2 HS3ST4 DEPTOR PDGFRA TBC1D4 TNFRSF19 PROM1 SDK1 MTUS1 PDZRN4 EPCAM SYT4 EBF3 ZHX1 LSAMP STXBP6 CDH12 PAX2 GABRG1 ADAM19 TBC1D2 CA8 PSME4 DCBLD1 DACH2 SHISA9 ANKRD6 PRDM5 PTPRU KCNA1 MAPK4 TSPAN8 SLC35A3 RP1 ECT2L APLF AICDA SLC44A1 CADM2 STIM2 FILIP1 LRRC55 NTN4 L1TD1 KIF13B HS3ST3A1 OPCML CLVS2 NGF PRRT1 PPM1L KCNMB2 CPNE4 GREB1 ZNF611 DSCAML1 NRXN3 FAM163A SIX1 SLC25A12 MNS1 POU3F2 CDH11 B3GALT1 CCDC81 RGS5 NRXN1 ADCY2 CNTNAP5 SOX21 NKX6-1 SPATA16 SMAD9 PAX9 SCN2A KCTD16 MTSS1 NRCAM SH3RF1 ROR1 SYT10 ZIC1 GJA5 DYRK2 HS3ST1 HTR1B RALGAPA2 EGFLAM MGST2 AJAP1 C1orf21 JAM2 LPIN1 PRDM1 BCAT1 ENPP1 LRRC32 SPEF2 ANO3 MAP2 FAM20A GRM4 EVPL FSTL4 RSPO3 MAF MYB MTUS2 ILDR1 MUC4 MECOM IL20RA PAPPA ATPAF2 GNGT1 IKZF2 FILIP1L SLC10A7 FGF8 SVIP DKK3 PKNOX2 TNS4 GATM SULF1 GPR149 CST2 SIM1 CAMK2D DPP10 SLC34A2 KCNS3 PCDH19 PRICKLE1 CABS1 ABCC12 FBP1 INPP4B IGSF21 TFAP2D UPP2 CPQ ZNF350 EBF2 ICA1 ABCB4 EPHA4 MAGEA11 EFCAB14 CA5B BRINP2 CACNA2D3 STAT4 EPHA6 LUZP2 SHH PPP3CA STT3B RPS6KC1 GPM6B IGFBP3 GYPA TRIB2 MDFIC SLCO1A2 ALK XKR7 CNTN5 NCKAP5 POU4F1 GREB1L RIT2 DDIT4L GALNT13 LRRC7 GYPC ADAR SKIDA1 CGNL1 RBMS3 IRX1 DPP4 SLC8A3 SLAMF1 BDNF SHE PLCB1 LINGO2 BMP6 ANO5 FRMPD4 RAB38 ANXA1 NFASC PPP1R3C S100Z RAB17 GRIA3 EGR1 NR3C1 TRDN KCNH5 GRIK2 MMP15 LRRC3B ADCY8 PDE1C LYPD6B PCDH17 KDR ABCC4 FAT4 ME2 TBX3 BCL6 SLIT2 ENTREP2 VSTM4 CACNA2D4 USP2 TRIM38 RELN STK17A SOX2 CCDC125 PLPP3 BAMBI MCTP2 DHRS2 EML1 KLF2 CNGA3 RCBTB2 ANK1 ADAMTS6 KCNH8 TCF4 ASB9 ABCG2 PUM3 PLAUR DOCK8 C1orf87 SLC30A8 STMN2 BCHE FZD5 NBPF20 GRM7 PPFIA2 CNTN3 ELOVL7 ABCA13 MOBP HSPH1 SFRP5 TBX18 DMBT1 NALF1 PLEKHG4 FAM184A SIX3 PHACTR2 PTGR3 TNFSF11 PPIP5K1 TENM1 KLHL14 PCSK5 EGLN3 SEMA3D TFG NTNG1 SHC3 KRT19 GAP43 CFAP45 ST8SIA4 INSM2 PGM1 CALB1 RARB AACS IQGAP2 DOCK3 GRM3 ARHGAP24 ARL4C SERPINI1 EPHB1 CALCRL RBM47 NXN C9orf72 FBXO34 PRDM9 HS3ST2 RFX6 ADGRV1 DRD1 FAM13A PKHD1L1 PLXNA4 ZFPM2 MEOX1 CYRIA SPRY1 SLC22A23 ST3GAL5 MYOM2 CEL DKK1 MYH8 ADGRG7 SNTB1 ST6GAL2 RGS17 EFHD2 EXOC6 PLXDC2 CADPS RBM46 KCNQ5 CHRDL1 RASSF8 DACT1 GLT1D1 LHX8 GRIK3 CDH18 GHR DIO2 NRN1 MEF2C LIFR CTNNA2 CYTH3 GRIA1 ANK2 PPFIBP2 PKP2 TTC39A TOP6BL PDE10A TNIK FUT8 CDC42EP3 RHOQ LRRTM4 TLE4 PARD3B IRX3 NBEA P2RY1 GNAZ COL10A1 PDE4B MXRA5 TMEM117 GPRIN3 MYLK3 SLC7A2 PDE3A DUSP29 PDE4D STX12 SEMA3C UGCG SAXO2 SOSTDC1 CDK14 FMOD MSX2 DKK2 CDC50B C10orf90 ANO2 STK32B OSBPL5 CLDN11 FOXC1 RNF125 LDLRAD4 LEFTY1 NRP1 SH2D4A FRAS1 SGK1 EHHADH GRIP2 TES ISL1 CMKLR1 GPR78 COL1A2 KCNA4 ARHGEF3 COL25A1 MRC2 SOX4 CRTAC1 MDGA1 SORCS1 ADD3 TBXAS1 NOS2 USP54 NMUR2 RNF122 NFE2L2 CHMP3 TGFBR2 BMP3 ATRNL1 NIN XYLT1 FREM1 RYR3 TRPA1 EPHA7 SVEP1 SORBS2 KCNQ1 PTGFR TAGLN2 EDARADD PIEZO2 NOX4 LRAT KCNE5 ADAMTS19 DOK6 SAMD12 PPARGC1B KCND2 GADD45A RUNX2

Column: mmc3.xlsx-Table_S2-ESC-high_genes
Caption: expression levels of endoderm-specific genes were lower compared with differentiated wild-type cells (Figure 2B; **Table S2**)  Table S2. The List of ESC-High and DE-High Genes, Related to Figure 2B
Genes (613): DOCK11 TRIM9 NPTX2 TMEM151B FAM131B SCG5 SCN2A SHISA7 RBM46 TAL1 PDPN MATN2 LHX4 B3GALT1 KRT7 FGFBP3 FOXB1 DNER ADRA1A CREG2 IL15RA BEGAIN CHRDL1 EFEMP1 BTBD17 RFX4 MCOLN2 GNA14 PLEKHA2 SLC6A3 SLC30A3 HS3ST5 RASEF CACNB4 GFY NKX1-2 SLCO5A1 ARHGAP36 STXBP6 RTP1 SIAH3 SLC16A10 NPY2R SPON2 MACC1 GPNMB TM4SF18 SPP1 SLC15A1 HDAC9 LHFPL3 PSMB8 COL14A1 TPPP PNPLA5 TIMP4 ZNF488 CPLX1 PLEKHD1 POU3F1 CCSER1 ACP5 ANKRD35 ERVV-2 RTN4RL2 SPTB RGS7BP DEPTOR COL5A3 NOVA2 TDRD6 CLDN4 HES2 COL21A1 KLRG2 MX1 CBLN1 KCNN2 IKZF3 CYP2B6 IQSEC2 PTPRR TRIM72 CAMK2N2 SH3GL2 ST14 PLA2G7 ACSL1 SLC27A2 ATP1A2 FREM2 SMIM43 CCDC184 CAVIN1 TMEM132B PARM1 VASH2 TMT1A PRUNE2 PLPP3 CA3 KCNJ11 PNMT TRPM3 SEL1L3 HCN4 RASSF2 DNAH11 PAH WIF1 HES3 MT1X SEMG1 FLRT1 SLC45A1 ITGA6 FERMT1 TAP1 TLR3 SNTB1 SLC7A10 FMN1 TMEM178B KCNA2 MRO TLL2 TLDC2 SORBS2 SOX21 RGS7 PLCB2 TRIM14 TCEAL5 TBC1D4 UGT3A2 STAC ELOVL7 INSYN1 PHYHIP APELA BTN3A2 MLKL DLEU7 SH2D3C CD247 INA WSCD1 CKMT1B PLA2G2A HOXB1 REEP1 CXCL5 LPAR3 GHRHR KCNK10 TNFRSF8 SPIB CA4 KCNH2 PCSK1 NFIX PDE3A CD74 SFRP5 TTYH1 GFRA1 DDIT4L HRK SERTM1 WNT7B HNF4G TMEM26 SYT6 KLF4 PIWIL3 ZDHHC22 BHLHE41 NTM MGLL CHRNA9 CR1 TMEFF2 CLU MGAT4C CXCL6 ABTB3 PCDH11X BCL2 C2CD4D DOCK10 PLPPR5 SNCB LGI3 PARD6A NR1I2 SNTG1 SYNPO2 NSG1 CPNE9 STEAP1 JAG1 VSTM2A TRIM54 PAK6 ITPR2 XKR7 HCN1 SLC25A21 HS3ST2 OLIG3 CHST13 PROCR CTNND2 SYT1 NLGN3 SLITRK3 CP MPV17L LRAT CDH7 SYPL2 LMO3 ATP10A MANEAL CCDC80 FRMPD3 TERF1 SLC12A1 IGFBP3 BEST2 TMEM130 RRAGD ZDHHC14 TMEM163 ST8SIA5 MASP1 ADGRF3 CCNA1 NIBAN1 CYP4F22 THY1 CCDC172 VWA2 HMSD SMIM10 NGFR PDYN SYT11 BICDL1 KLRG1 SMTNL2 RIPOR2 TENT5B GPR137B GALR1 HRH3 HAPLN3 PTPRN2 PGBD5 CCBE1 SLITRK1 CACNG7 SYT16 P2RX5 NRIP3 BRINP3 CNTN1 ABCG1 TUBB4A GABRD DOK6 CXCL16 TMEM151A ALOX15 CPLX2 RBP4 NPAS2 PRRT4 NRK INSM1 HAS3 PPP1R1B ARHGEF28 SPOCK2 AJAP1 ELMOD1 ATCAY INHBE CALCRL SIT1 NALCN CR2 BMERB1 FREM3 NCR3LG1 SCG2 RAPGEF4 NAV3 TNNC2 GABRG3 IL12RB2 DOK5 TACR1 TDRD1 PDGFA ASS1 MMP24 NEFL FBP1 CASR POU2F3 IGSF5 PNMA2 SCNN1G PRR15 SLC1A3 SYK GABRA3 GRIN1 NMNAT2 SCNN1B ACTL8 NELL2 ACSL6 ACTL6B SLCO4A1 ZFP42 ITGA2 TRPC5 NKAIN4 OSBPL10 SGK1 RARRES2 CDH6 CFAP95 DPYSL5 IGSF9 MYRFL CPNE7 ELAVL3 BMP6 GRIA1 SPTSSB MEDAG NETO1 CNMD LYPD5 GDPD2 INHBA AADACL3 OLFML3 SRPX RHBDL3 DSEL ABCC8 CALB2 IGSF10 CABP1 RORB VAT1L SKOR2 ASXL3 MT1G CLEC4G TRIML2 GLB1L3 GAB3 DPPA3 NEUROG3 ACAN EFCC1 RIPOR3 IDO1 AFAP1L2 LHX5 SLC15A3 HPGD SCN9A LCK ECEL1 SLC19A3 SLC18A2 BNC2 INHBB FOXI3 PYDC1 SOX3 LUZP2 CD44 SLC22A23 MOB3B F11 PTPRT LAYN DDAH1 PTPRZ1 TLCD3B EPN3 ALKAL2 IQGAP2 TNFSF11 ABCG2 NPAS3 STAMBPL1 PLA2G3 BCAN MAP2 CEND1 VSTM2B PAMR1 ARTN CHRNB2 GALNT3 NCALD VWC2 USP44 LRRC10B RASD2 ZNF860 GPD1L ISLR2 ANKRD34B UTF1 EVA1C PYGM GABRG1 TMEM125 PROKR2 GPM6B LRRTM3 PCDHB1 GPR139 HLA-DOA ERG TNMD RASGRP2 HLA-G DAZL IL6R PALM3 PMEL TMOD2 GLDC MT1E GLYATL2 SMOC1 MTLN THBS2 VGLL3 VSNL1 ATP2A3 SNAI3 KCNMA1 FHL1 C1orf116 POU3F4 ADAMTS16 SPON1 C1QL2 HTRA4 ICAM3 LURAP1L CHD5 NTRK3 CCDC68 SLC24A2 CXCL3 ADCY8 MOCOS KISS1R KCND3 AP1S3 SYP JPH4 SLA C11orf87 PLAAT3 MEF2C PCDH19 GPRIN3 ITGA3 VWA5B1 CNKSR2 SCN4B TCF24 FOXJ1 RNF128 RTL4 CYB5A SYTL5 SEC14L5 THRB LRRC3B NLGN1 ARSJ HEY1 MSC IL12A CORO2B GRB14 STC2 ADGRE2 STMN2 TACSTD2 CORO1A RALYL ATP1A3 SAMHD1 TUBA4A EGR2 SNCAIP MAOB RIPPLY3 TNN DPPA2 GRHL3 CAMKV LRFN2 SLC7A8 ASTN1 BOC PTPRN KCTD12 RND3 PTPRB NMI OLFML2B PIWIL2 POSTN THEM5 PLPPR4 RYR1 HTR3A CYP2A13 RNF144B NRXN2 DHX58 GPR50 TIE1 BANK1 SLC38A4 GIPC2 PADI2 SLC24A3 PON1 ANKRD13B SCRT2 LRRC4 NRROS MET TAFA4 GPRC5A MT1F RASGRP4 TRHDE PTGER2 PRODH BDNF MT2A SYNPR HS3ST6 LYSMD2 AK5 VGF ZDHHC23 FRMPD4 GLYATL1 KLHL14 NPTX1 UNC5C SPHK1 TRIM22 GRIA4 CD53 CRYBG2 CACNG4 TULP1 POLR3G SORCS2 SOX9 MAS1 RAB33A C1orf94 SCN1A OPTC ARC EGFL6 DSC3 SERPINA11 C6orf141 CDH9 FAM110C RIPPLY2 XK KLK10 PAX5 ATP6V0A4 LRRC75A COL8A1 LPL LDHD CA7 FGF18 JAM2 B3GALT5 TGFB2 GBX2 GLP1R SCUBE2 NHS NXPH2 RIMKLA NLRC5

Column: mmc3.xlsx-Table_S2-DE-high_genes
Caption: expression levels of endoderm-specific genes were lower compared with differentiated wild-type cells (Figure 2B; **Table S2**)  Table S2. The List of ESC-High and DE-High Genes, Related to Figure 2B
Genes (570): CNTNAP2 MYBPC1 ACKR2 IL1RAPL1 MOBP ADGRF4 CSMD1 DLC1 TRPV4 MAGEB17 GATM PPP1R3B SP5 KCNJ5 ARHGAP20 FAM229A NLRP9 RBM20 MNX1 WDR31 MSRB3 SHISA2 GALNT9 PRND LEFTY1 SYNM TENM2 UMODL1 SERPINI2 TRIM4 FAM167A LYST GSDMC APOA2 OSGIN1 GNAZ MOK POF1B NPR3 DRC5 PDZK1 BPIFB2 CDH12 GPR39 PPFIBP1 PLSCR4 MYH1 EFNA5 GFI1B SLITRK2 FBLN7 GBP1 ARL13A PDK4 TRPM2 TBC1D10C CD6 RTL1 SAMD5 PITX2 APOL3 TBX3 SLC5A9 TPRX1 CTSF CUBN CSMD3 FSCN2 C4A FOLR1 SOX17 KDM6B ZNF132 ANKDD1A TF DYNC1I1 CRHBP KCTD19 P3H2 CPB1 ADAM19 ARHGEF15 SLC5A4 PLPP4 CCDC60 KRT24 ABCC9 MAPK10 IPCEF1 HTR1E CDH10 CDA AQP12B CCDC141 VWF GABRE TBXT FOXF2 SYNE3 MYL4 CPN2 TBC1D3G CLEC18B KCNG1 ZFHX4 PSKH2 FGF17 IQCF3 ACSM4 TRMT44 PPEF1 NKG7 AMHR2 PPM1K CLEC14A NTRK1 ARHGAP29 SOX5 PRSS1 GTF2IRD2 AIRE CDHR5 LY9 HNF4A FOXF1 ZEB2 LRRC2 HLA-DRB1 PAX2 S100Z LRIT3 ERBB4 ELMO1 CER1 PHF24 CST1 TBX20 GRPR PLXNA4 EOMES FOXD2 NEXMIF DNAH2 DNAH8 PLXNA2 HOXA11 TBR1 ANXA8L1 SLC40A1 EBF3 RELN STX11 SAMD11 CYP1B1 RGS8 CCER2 TCEA3 CFAP221 BTBD19 TRADD CDKN2B MMP23B CACNA2D4 TET2 MUC13 TIGIT BHLHE22 NCR1 IFITM5 GOLGA8O NPAP1 TTC6 TTC34 LRP1B FAM89A DNAI7 GSTA1 BDKRB2 DNAH10 COL19A1 CCDC81 CD48 FZD8 ITPRID1 THBD FSHR PIK3R5 FOXA2 RGS6 CHL1 HOXA13 ST8SIA4 MYORG VWA3A RIMBP2 ZFPM2 SLC6A20 FAM135B GPR151 GLIPR2 RNASE6 ANGPT4 ZNF396 CFAP47 YPEL4 TNS2 OVCH2 CDKN2C IFI16 CLVS2 C4orf50 FAM24B CYP26A1 GUCY1A1 FOXA1 GATA3 PRAP1 C3 FREM1 ACKR3 BRDT LRRC15 TNFSF14 RASGRP3 PCDH10 CEACAM1 LMNTD1 HOXB3 KLRC1 SLC25A48 TCHP GSC NKX6-2 SULF2 ISL1 GDNF MEIS2 IRX3 DUSP4 C22orf42 DSCAML1 CNGA4 DACH1 LGR5 SHH FMN2 CCL2 HNF1B ZEB1 CLDN16 GMPR GPT TBX10 APOBEC3G HOXB9 BMP2 TNC VWA3B COL5A2 CNGA3 TRIM61 SEMA6D HOXD13 IGFN1 EFCAB8 COLEC12 LEFTY2 LYPD1 ITGA5 SH3TC1 LGALS12 CSF3R ANKRD44 MYCT1 OTOF CFC1 MXD4 PRDM9 DMTN LRIG3 ZNF709 HHEX STAT4 EPSTI1 APLNR RAB17 LHX2 CALCR CRYBA2 MYH8 ABCC12 SLC25A34 FAM20A MUC5B PLCXD3 ACOX3 RPH3A TMOD1 TNS4 PDIA2 GPR55 IL1R1 STC1 ASPDH DKK1 DKK4 NTN1 NME8 TPH1 BCL2L14 GPR78 SLC25A52 SPARCL1 BPIFB4 CD22 GYPB NRAP OTX1 CYP3A43 PLIN4 PKHD1L1 KCNJ1 SLC6A16 ADGRG7 MSX2 SERHL2 PDZRN4 CD300E UNC80 BCAR3 ALG1L2 IL33R ITGB2 ANGPT2 LHX1 ADCY10 ATP13A5 OR52A1 RNF19A HLX ACHE ASPG CCDC177 NRP1 CNTNAP5 OTOG BLK CCDC92 HAS2 APOA1 STKLD1 SERPINB9 AQP12A COL5A1 SMARCD3 PRSS2 FER1L5 WLS TMEM52B CPE UPK1B BTG2 CCDC170 CFAP77 SLAMF1 GATA6 SOX18 OLFML1 KCNJ3 APOBEC3D FLRT3 RFPL2 GPER1 SAMD3 DNAH6 HDC TRIM73 GRK1 TBX15 KLRD1 AMN ENC1 HAND1 GATA4 JCAD CIMIP2A RTN4RL1 PCDHB7 TRPC4 ALPK2 IL36R MFAP4 PKD1L3 MAB21L3 OLR1 AKAP19 SPATA9 KCNK12 SLC7A14 GIPR GOLGA8N KLHL6 UNC13C GFI1 PKDCC COL23A1 CFAP99 NTN4 TRDN CSGALNACT1 TMEM255A FBXL8 KLF8 FOXQ1 LIX1L DSCAM WFDC13 MAGEC3 RNF152 NRG4 OTX2 UTS2B TCIM ARHGAP30 SLCO2A1 RRAGB PLB1 ADAMTS18 S1PR3 LAMP3 MAMLD1 PPP1R13L GREM2 PRKD1 PROZ WT1 ENPEP MYH15 PLG RASSF6 TSHR GAD1 TRPA1 RSPH14 PRDM1 SHISAL2B INSYN2B GCNA ANKS1B LZTS1 MOV10L1 SHOX2 MYOF ZAP70 NFKBIA GABRB2 LRRC36 APOBEC3F ERMN ACADSB CFLAR TGFB1 JAKMIP1 TIMP3 FAM90A1 PLCE1 FOXI1 RNASE1 CCDC188 ARL4D HOXD10 STK31 IL18R1 HOXA10 GLRA3 ELOVL2 PIK3R6 GLIS1 AKNAD1 PCDH7 IFIT2 TBC1D9 ADAM29 GNG13 MYH4 PDGFRA SLC6A1 ARHGAP40 AK8 SOFU1 CD70 CD37 FAM222A FYB2 PIK3CG RARB MANEA MIXL1 ACP3 SLC16A5 PDE10A SSUH2 TBC1D3D F10 LONRF3 ACVRL1 ANKRD1 DIO3 ERVW-1 KRTAP5-11 KCNF1 TLE6 TNR SLC46A3 RNF224 PRAME PTPRM MCF2L2 SLC35F3 C5 BMPER KEL LMOD2 CCKBR HLA-DQA1 IL33 EVX1 MGST2 TDRD7 NR0B1 ROR2 GPC5 CDK15 TNFRSF13B VCX3B MYL7 VAV1 AZU1 ZBTB7C SHISAL2A TNFSF9 SLC30A4 IQCN LRRN4 HOXD9 CHP2 RXRG EYA2 SLC36A2 WDR97 RHOBTB3 LRRC3 KCNV1 SLC9A9 NATD1 EGF GAPT SLC34A3 ANKRD6 NKX2-1 SEMA3E CABS1 FRMPD2 NPPB CXCR4 HLA-DQB1 CFAP46 MAGEB3 DACT2 ASB5
